Paper: PMC12316091
Gene lists read by software from the paper's tables and supplementary files (Rummagene). Names were converted to human gene symbols, whatever the organism studied; row order is not kept.

Column: FSB2-35-e21926-s001.xlsx-DNA_Methylation-Unnamed_24
Genes (1604): ARHGAP23, INS, ABHD17A, SNAI1, TALDO1, RAET1L, TTBK2, KMT5C, MAGOH, DGKZ, ACTL9, NFATC4, ADGRB1, SLC45A1, WIPI1, SPATA2L, ANKRD9, CLIP2, ZNF74, PSD2, PRR18, POMGNT2, FBN2, MTERF4, EHBP1, TIGD5, WDR1, ACOX3, PEDS1, IGSF9B, TMEM120A, MUL1, PASK, NSD1, CAPZA2, ZNF500, ZNF469, MIB2, DECR2, ARC, ELAVL3, IFITM10, LRRK1, IP6K2, BRD9, PRSS22, SRP68, ARVCF, CCAR2, PAX8, TAFA5, INSYN2A, GPR12, PDGFA, NTNG2, RPL3L, KAT2B, HOXC12, AKT1, SIGLEC15, PDCD6, NFRKB, GPR152, ZNF618, MN1, MOB2, NHLH2, CCDC74B, RGS10, MSI2, AMZ1, NEURL1, AP5B1, SH2B2, PSMB4, CACNG5, NCAN, FAM124B, D2HGDH, GTSE1, PML, MPG, SEMA3B, ARHGAP8, ZDHHC7, NFATC1, INHBB, SPCS1, ADORA2A, MARCHF2, SNTB1, SH2D5, RUNDC1, KDM6B, TSSC4, CARS1, BCL2, UPP1, WASF3, OSBPL10, ZNF839, KBTBD12, ZNF703, NGF, EGFL7, SMARCB1, RALY, PSMD6, LIMD1, RNF26, IQSEC1, DST, TPO, TBC1D12, ERLN, RALGDS, PSKH2, PWWP3A, LGMN, VAC14, ODAD3, TBX2, NIBAN3, TRIP6, SAT1, STK24, LCN12, NKX6-3, PI4KA, REXO1, PTCH1, MED7, HDAC4, SPEG, EHMT1, LMAN1L, SLC25A34, N4BP1, SACK1H, TNNT2, CLBA1, CROCC2, CRYAA, CPEB2, ATP5ME, PIDD1, MICALL2, TEX29, EMID1, RXRA, PHOSPHO1, PDCD1, DZIP1, KLF10, LRTM2, HIPK4, JPH2, CLIC3, TMEM94, ESPNL, SEPTIN5, MMP24OS, YBX2, HOXD3, FLT4, LRRN4CL, DDX53, PXDC1, ARID4A, IRS2, ZBTB7C, PACS2, CSE1L, CCDC17, CLN8, MAB21L4, TAGAP, ELP6, HYAL2, LYL1, MXRA8, RPL10A, AMPH, ZNF446, HLF, ZFP64, PANX2, FGFRL1, TMC6, MACROD1, AIF1L, KCNN4, DLL1, PODXL2, DRG2, HDGFL3, PWWP2B, IRS1, PENK, ASPNAT, SSTR2, LRSAM1, RAET1G, FES, CASZ1, TOP2B, HIRA, UBAC1, ZNF217, MYRF, ISL2, PDIA4, SMYD2, CHRNA4, OSBPL5, ANO2, RAB35, DSTN, IER2, RGS2, EEF1G, ZNF239, ARHGEF4, SETMAR, FUT4, AK5, NMD3, ADRA2C, CRIP2, ROGDI, ALDH1L1, PTP4A2, MCF2L, PARP12, TMEM184A, UROC1, FICD, GATA2, MYO18A, TP73, SLC7A5, UBE3C, BRD3OS, CASKIN2, POU1F1, ZNF304, TFIP11, QRICH2, YPEL5, NRGN, PPP1R7, TLR2, CLEC2L, LHPP, MAP1LC3A, PIK3IP1, JAG2, ARFGAP2, RPP40, AEN, UBQLN4, AFF2, FTCD, TMEM141, INO80C, COL7A1, SARDH, SLCO3A1, SH3TC1, COL9A3, DLEU7, ZNF276, PACC1, ENTPD6, MAFA, SON, GLE1, ADCYAP1, CCNO, ZFP28, POLR3D, GLB1L2, PALLD, ZBTB21, DDC, RADIL, RNF144A, ANKDD1B, CKAP5, FITM1, CBS, ST3GAL4, SLC12A7, IRX2, CHADL, TUBB1, ADAP1, SYNGR1, WDR90, CELSR1, PELI2, TRIO, FOXJ1, ARHGAP32, CFAP77, ZFR2, SMUG1, SHANK2, LRP5, NAT14, EPHB2, GPR17, SH3BP4, GAL3ST3, ELN, TBC1D17, NSMF, CIST1, SPHK1, GPR37L1, ZNF213, JAK1, ERRFI1, PHLDA2, WWC1, PLXNB1, ADGRL1, TMEM91, PRKAG1, KCNH3, CD180, MMD, HORMAD2, ADAMTS16, GRIK1, PRR33, AOPEP, AMH, ARHGEF10L, SCUBE1, SNAPC4, UBE2M, HDLBP, GGACT, ZNF777, ZFAND2A, ZNF444, TMEM201, FGFR3, SPOUT1, TCIRG1, RIPK4, DGCR2, DYRK1B, BCAT2, CIB2, EPC1, SLC27A4, IPO9, VSTM2B, RAB8A, KIAA0232, PNKP, SYNJ2, OR5D14, DGAT1, SPON2, TACC2, MFAP2, ATG4B, OTOP3, ENTHD1, IDH2, ISYNA1, VEGFA, PNPLA7, GNB1L, CACHD1, GMPPA, TRIOBP, TMEM132A, GALNS, KLHDC7A, LSM10, RMI2, MAFK, PCGF3, LDB3, MED19, RBM33, SLBP, TM6SF2, CDC42BPG, KDM8, ACAN, KLHL29, TRAM2, U2AF1, TRMT61A, FCN1, BCAR1, RBM19, SLC10A6, FADS2, CD82, ASB6, CD248, GPR62, COL4A1, CTTN, MOS, LRRC4B, PRODH, TXNRD2, FOXA2, GPR132, DNAH9, FEV, FBXL18, TH, PITPNM2, PPP6R3, TMEM225B, MYO15A, CCNE1, SCARF1, ZPBP, GRIN2C, RGS19, PLEKHG3, MYL3, AMPD2, CABP7, MXRA5, AXIN2, OR5M9, AMDHD2, DNAH1, LGSN, MAP3K9, ANO1, WDR4, SHMT1, ESS2, CERCAM, AVPR1B, TGM6, ASCL2, EFNA5, ZNHIT2, CEP85, GNAZ, FOXE1, DENND3, CTBP2, NADSYN1, ITFG2, ESRRB, PNOC, CELSR3, ARHGEF10, KNDC1, RIMS1, TXNDC5, LSP1, KCNG1, PEX10, ETNK2, PTGIR, CARNS1, TSC2, CCDC92, UBE2T, HMGB4, AGAP1, REV1, NOTUM, CALML4, MYMK, ATP8B3, CARHSP1, ARSG, AMER3, ZFTA, C1QTNF8, MAPT, NKX1-1, ATP6V1B1, MKRN2, ALKAL2, AGXT, LTN1, LRRC8E, RNH1, PSMG4, STK40, HYCC1, MLPH, GLIS2, DPP3, NKX2-6, FOXD4, KCNB1, XRCC3, HCN4, RHBDD3, MUC5AC, SLC14A1, SRSF4, KRABD3, FBXW7, FUOM, CFAP99, SPRY2, MYD88, BAZ1B, WNT4, POLN, COLQ, AGAP3, CORO1C, NAA50, HMX1, CD81, FIGLA, SERP2, ACOX2, LPCAT1, SNAPC1, IL17REL, TBX4, CLDN14, HIC2, NUDT14, CPXM1, USP42, LRRFIP1, SLIT1, STIM2, COG2, VASN, MOK, AMZ2, ADAM8, ANKRD33, OR5AS1, SNRPD3, BORCS5, GREB1, IRX1, UCP2, BRSK2, PPFIA4, PPIL2, INTS10, DPP6, SIX3, CRELD2, ARHGEF19, PPFIA1, SLC18A3, DXO, NEK7, CDC42SE2, ZNF133, CDK5R1, PTPN23, ARHGEF16, STRA6, KBTBD11, SLC25A1, PLEKHG5, NR1H2, FRMD1, BEGAIN, ASIC3, CACNA1H, SELENOO, DCUN1D4, PPP1R12B, SYCE1, ANGEL1, KCNK13, WFIKKN1, RNF123, GPR146, PJA2, IGFALS, CDK3, GSC2, ZBTB7B, ARL4D, ARHGAP27, SMTN, MYT1L, DLL4, CCDC97, CD99, APMAP, IGF2BP1, FNDC11, ADAMTS4, SYT7, SGSH, IGFN1, FLT1, LETM1, MKRN2OS, BRF1, RBPJ, TAS1R3, CFAP97, ARPP21, PEAK3, LHB, ARRDC1, CTSL, SH2B3, HIF1A, TNFSF9, SLC41A3, VWA1, THBS2, RSPH14, SPATA2, GAS2L1, CDKN1C, JAG1, TRIM46, PAPPA, NRXN2, SRL, GBX2, SUSD5, SORCS2, SFT2D2, GNB1, TERB2, FGD5, IRF4, PRR35, MON1B, SLA, RUNX3, HES3, NACC2, CHKA, CCDC116, OTOG, ASS1, PDE10A, SHISA2, QSOX2, DHCR7, KCNT1, INPP5E, PLD4, SLC75A1, TDRD9, BBS1, HGFAC, HSD17B1, EMX2, GDF1, MAPK8IP2, NINL, VAV2, PDLIM1, SAP25, VGLL4, PHRF1, GNAS, DNAJB8, HIF3A, FGR, IRF7, RPS15A, PADI2, GPR25, NGFR, TSSK6, CTSD, TMEM98, FBXO15, JARID2, PCDHA13, NOS1, NRARP, TSPAN9, RPN1, ASPG, SLC7A10, ATPAF2, NR1H3, TMEM130, BAIAP2L2, TCF21, CFAP126, SLC44A2, TNNI2, GPER1, MGRN1, PRRT1B, PTGDS, C1QL4, ZCCHC9, KCNK15, TMEM121, FOXB1, ZBTB42, UVSSA, CBR4, SACK1E, RFTN1, AIP, ZNF574, ARHGEF1, SYTL1, PLXNB3, EFCAB6, REPIN1, MTFR1L, VPREB1, ALG12, SIX1, PVR, UNC93A, NXPH4, ADGRD1, AP5Z1, GLI2, EN2, LRRCC1, KANK2, LFNG, PLCB4, DSCC1, BCR, MINDY4, VSIG8, KLHL35, FADD, CNPY1, IL4I1, COPG1, FRAT2, SPECC1L, PPP2R5C, RNF212, TWIST2, FARS2, CACNA2D4, DLG5, CAPN10, IRGQ, CD79B, POFUT2, UBC, ZNF787, OLFM2, ESCO1, RAB40C, LY6E, KCNJ2, MX1, SCARF2, CCDC85C, RAPGEF3, NAP1L4, U2AF2, ACTRT2, MTSS2, LCN6, ACR, CKB, CEP20, COBL, JPT2, ALG1, PAQR5, PACSIN1, RABAC1, DCDC2C, RNPEP, HTRA3, SLC39A4, SUSD2, BRD3, ADARB2, TPCN2, GET4, PTK6, NDUFS6, SERHL2, AUTS2, LY86, PLEKHF2, GAK, GSG1L, SOX11, LCN8, DPYSL3, FAM107B, CSRNP1, DNASE1L2, CLEC18C, MUC2, RGS3, SLFNL1, PPL, LCN1, ZFHX3, EIPR1, SETD1B, PLXNA1, KIF17, SIM1, USH1G, ELF3, MTA1, TMEM250, PPP2R1B, NUP88, SI, MFAP3L, MIEF2, RMI1, THRB, CDK18, NPNT, PC, TMEM144, PRR5, CPZ, PCBP2, RTP5, ACTN4, CCDC27, PRLH, PRR29, LRPAP1, MKX, IRX4, DNAJB6, MEGF8, SLC66A1, SYT8, SLC22A31, THAP4, SBK1, GSDMC, RAB1B, PPP1CB, MEF2A, RBM20, FASN, KCNK7, PROZ, ZNF236, GAL3ST2, PXDN, PKP1, FBF1, GPAM, SLC8A1, MATCAP1, PANK4, WDR20, WDR25, EXOC2, IRAK1BP1, ABT1, RBM38, IFFO1, ZNF532, PKMYT1, CBX4, CAPN15, DLK1, AKT3, MEX3C, AHDC1, FAM171A2, ZNF687, PKP3, SACS, FOXN3, ZMIZ2, F7, IL18BP, SOX8, SLC2A2, CACNA1C, NGB, GAN, EZHIP, TMEM192, RAP1GAP2, TSSK2, DLGAP4, ARRB1, PTPN1, SLC25A37, GFOD1, MTHFD2, GDNF, ELFN1, LAMC1, INF2, DTX4, TP53I11, PLCG1, VILL, DCTN1, CARD11, TTYH3, SMPD4, PARVB, NYAP1, RGS12, GPR82, IL21R, PIK3R6, IFFO2, MTHFSD, KIF26A, RAPGEF1, THSD1, SHQ1, PAX9, CCDC188, TRIM7, ALLC, ZNF865, C1RL, DYNLT1, NXPH3, KIFC2, NOTCH1, FAM180B, TMEM121B, CMKLR1, FADS3, TEX22, ALKBH4, NDST2, LRIT2, SPATA13, NDUFAF8, RPS6KA4, STARD3, SCRIB, TNRC18, MSX2, CHERP, YPEL1, SLC45A4, CENPV, CPLANE2, FBRSL1, NPBWR1, CYP27C1, CHRDL1, TMEM240, IL17RA, PLXNA2, HABP2, CCND1, STK32C, HOXA3, RABL2B, WDR97, LLGL1, NWD1, ASMT, SNX29, HPF1, SLC27A5, RHOU, SLC29A4, NOG, BCL11B, GBGT1, WDR7, FGF4, CTDSP2, FEM1B, ADAMTS17, EIF2AK1, PES1, PDPK1, KLHL30, KLHL25, ATP2C2, RET, NEU4, ALOX5, PIGZ, FAM240A, CHCHD6, PDE4A, LHX5, PPP1R16A, RIGI, RCN3, GNAL, SEZ6L, CORO1A, ECEL1, PDIA2, AJM1, FAT2, SIX2, NMRK1, PWP2, FGF8, RTN4R, DACT2, LDHD, SIX5, RPS6KA2, R3HCC1, IGSF21, LMNTD2, FNDC1, THBD, RTN4RL2, HSBP1, KIF16B, CRTC1, TBX1, ZBTB7A, JAKMIP3, WWOX, STAB1, FAM20A, LIMD2, SPIB, ZSCAN10, PTGR3, LDLRAD2, SCRG1, PICK1, PLXNB2, MRPL16, EPHA2, UBE2V1, GRM4, WNT7B, TRAPPC14, AP2M1, PRAG1, RAC1, SHISA4, CMTR1, DPYSL4, DNAH17, EEIG1, MMP15, RFLNA, MAD1L1, NSG2, APLNR, CUL4A, GDF10, MISP3, EXOC3L4, SHISA7, KLF15, ZFPM1, TGFBRAP1, FBLN2, A3GALT2, POU2AF1, BTG3, SYT15, PFKFB3, ATP9A, GPRIN3, OSBP2, PACRG, EPPK1, GFUS, GBX1, GSN, DKK1, PSAPL1, ATP4B, PTPRU, IMPDH1, OBSCN, CAVIN3, MUC6, LMF1, TMEM115, RAB20, SOX18, SPHK2, KLF4, RPS27A, BOP1, SEMA3G, SEMA6B, MCM2, MIDEAS, SLC35D1, ACOT11, EPHA8, ABHD16B, RIPOR3, DNAJC22, AKAP1, GP9, SLC25A36, CHST6, CDKN2AIP, SELENOM, METTL6, OLFM1, ICAM5, ZBTB17, MAPK4, LENG8, CIC, GMPPB, FAM234A, HLX, GSTT4, WSCD1, NHSL1, SACK1G, TMEM229A, DCAF4, RHOT2, GRAMD4, CDH3, SHH, RHOA, SETD6, PLEKHH3, TTLL8, TMEM275, SYDE1, CACNG6, TPCN1, ANK1, EDN1, SYT2, STK11IP, PRKAB1, GFI1B, LRRC74B, EMILIN3, SHROOM2, NTN5, KIF1A, DRC8, ERMARD, GRK2, TIAM2, RTL6, PIGG, EPN2, RUSC1, KPTN, TRIM72, CDIP1, ACTR3B, CACFD1, CD34, TRAF3, SLC19A2, TMEM191C, CBARP, FAM20C, DFFB, TTLL12, GINS2, GMDS, PDK2, CNNM3, ST3GAL1, SYT5, CBX8, POC5, COLEC11, CROCC, GTF2IRD1, APBB2, HOXA5, SLC5A2, DYNC1H1, POLRMT, CAMTA1, TMEM175, ZNF862, LATS2, ABCA2, NAV1, PTPRE, MYOM2, TRIP11, CILP2, JUNB, SMOC2, FOXC1, AMOTL2, NEK6, DERL3, WNT7A, PPM1F, SLC12A3, RPL13, GRIP2, OBSL1, CDC23, EPHA5, PTGER1, UBTD2, FZD5, ATP13A2, CXCR3, MRGPRF, TAF4, FOXB2, GPNMB, ANO7, FOXF1, PHETA1, SLC47A2, SPDEF, RCN1, CCND2, PRDM16, HAUS3, RREB1, ZG16B, MAMSTR, PAK4, EDN2, H1-8, APCDD1L, PHLDB1, TNFRSF11A, CEBPB, NUP210, SLC7A4, ZNF281, ADHFE1, BOK, TSPO, SPSB1, PCSK6, EDF1, RPL26, FOXO6, KHK, NUMBL, REXO2, TUBGCP6, PLEKHJ1, ING1, CIITA, LENG9, LRP3, SLC67A1, CCDC157, CIDEA, NKD2, SLC52A3, SLC25A25, PTP4A3, BCOR, NHSL3, RNF20, IFITM5, STK25, ZAP70, WT1, HPCAL1, ADGRB2, RNF32, STRBP, ZNF783, RAP1GAP, PRKAR1A, FAM163B, SCX, MARVELD1, SLC22A1, UNKL, TFEB, NEDD9, SLC9A3, CEACAM16, PTPN21, PADI3, RGMA, RAB7A, ARL6IP4, DOK4, TNRC6B, TMEM63C, SACK1C, AFAP1, SMIM12, FAM53A, BAHCC1, PTPRF, ACTB, ETS2, SLC6A18, FBXW5, NTN1, SYT3, KLF11, MEF2D, MTA3, SCN4A, CDC20, ZNF831, VSTM2A, TASP1, ZXDC, TGFB1I1, KDSR, CEBPA, NTN4, PPP2R2C, RPA1, UBE2G1, ACAA1, TRRAP, AP1B1, RYR1, NLRP6, NBAS, SEC61A1, PXN, NECAB2, PTDSS1, MTBP, NLRC3, RBFOX1, SCAF1, WDR5, DDX51, RAB43, SSNA1, DAGLB, SLC35H1, ZNF503, VMAC, CCDC70, EIF4G3, FAM222A, OXNAD1, RSPH6A, CPNE7, LRRC14B, ATG7, TRABD2B, XPOT, FLYWCH2, ALDH1A3, LZTS2, LRCOL1, ARHGEF9, DAGLA, CPLX1, RCBTB1, PPP1R26, CPOX, CACNA1S, LOXHD1, MEX3A, PHF19, ABLIM2, ERFE, CPSF1, LINGO1, TREH, SEPTIN9, TMEM181, COL5A1, DCAKD, CCDC88C, SCN5A, MAPK8IP1, MAP2K1, AP5M1, ZCCHC2, DHRS12, B3GNT8, KSR1, KIF21B, CASTOR2, GPD1L, M6PR, GRIFIN, FGFR2, RBX1, CTDP1, NCLN, ADRA1A, PERCC1, HTR1B, RPUSD4, NOL4L, SMIM5, ENO2, BRD1, TXNDC15, LHX3, POU4F1, PGLS, GPSM1, MDC1, PDCD2L, SLX4, DAZL, PLA2G4B, ABCC3, CDC42EP4, KCTD5, KLK6, COX19, USP29, RFFL, INTS1, ADAMTS15, CA10, CHST15, LSMEM2, LINGO4, CHPF, SWAP70, HSPA8, TBX3, GRIK3, GNA12, CLDN18, NPFFR2, MRM2, FOXD2, TRIM11, DCPS, JPH3, HIVEP1, PLXND1, MYO15B, KCNQ2, FAM53B, RHPN1, TMEM42, ZIC4, TMEM131L, ABCD4, MAPK8IP3, AATF, FGF20, ZNF784, BAIAP2, ADM2, GALNT17, AIFM3, ADRM1, CYTH3, FRS3, TRAF1, COL4A2, ACTL8, TPST1, THAP7, RAI1, NSFL1C, DNLZ, AQP12B, NFATC2, STOML3, PPP1R12A, CFAP418, SOD1, RCAN3, POU3F3, PYGO2, NTN3, NME2, ARHGEF7, FANCE, CALCOCO1, PNPLA3, FEZF2, F10, EPHB4, P4HB, CLPTM1L, HK3, TRMU, TNK2, GPR35, CELF3, PDXK, PAPLN, WIPI2, ARRDC5, MS4A13, AOC1, CDON, TCF25, INSM1, BARX1, CEP72, TBR1, ICE1, NKX6-2, ID2, ADCY7, ENTPD8, CIAO3, OSR2, MAF, EXD3, SIDT1, CCNK, CFAP410, UQCC2, FRMD6, POU5F1, SOX9, ISLR, EGFL8, ARMC12, LGR6, ZNF48, ZNF362, SSX2IP, CYP26B1, PATZ1, RASGRF1, NAA35, TEX264, RHOBTB2, TOP1MT, SLC38A10, TTC7B, PPP5C, SLC6A6, LRFN4, TCF20, IGF2, TNFAIP2, CEP170B, DRAXIN, KIF25, EFNA2, CDSN, MUC1, SLC38A6, PER2, ATG2A, TNNI1, PRKRIP1, TSPAN11, SOHLH1, LAGE3, CSGALNACT2, KCNQ1, KYAT1, MYBPC3, YIPF2, AP2S1, SHISAL1, LRFN3, HSBP1L1, DEXI, DIPK1B, SSR1, SNTG2, RNPEPL1, EBF3, MXRA7, IL1R2, HDAC11, CDRT4, RELB, AVPR2, POLR3H, EEF1A2, RNASET2, TAGLN, ECE1, MICU3, PODN, ZC3H3, MUC19, ABTB1, ANO8, SLC24A3, PRTG, FBXO6, NUAK2, FOXK1, ZNF648
